Paper: PMC6164251
Gene lists read by software from the paper's tables and supplementary files (Rummagene). Names were converted to human gene symbols, whatever the organism studied; row order is not kept.

Column: jfb-09-00052.nxml--Batches
Caption: Moreover, the F6 batch exhibited maximum percent yield and entrapment efficiency as mentioned in **Table 1**  Characterization of Chitosan microbeads of SilymarinF1F2F3F4F5F6F7F8F9
Genes (7): ATP5PF, F2, F3, F5, F7, F8, F9
